Paper: PMC12172225
Gene lists read by software from the paper's tables and supplementary files (Rummagene). Names were converted to human gene symbols, whatever the organism studied; row order is not kept.

Column: 12969_2025_Article_1118.nxml-Table_3-Cytokines; 12969_2025_Article_1118.nxml-Table_5-Unnamed_0
Genes (14): CCL5, IL10, IL13, IL15, IL17A, IL1RN, IL2, IL4, IL5, IL6, IL7, IL9, TNF, VEGFA
